Paper: PMC12031328
Source: Rummagene, which extracts columns of genes from supplementary tables. Genes are given as human symbols even where the study used another organism, and not in the table's order.

Column: vetsci-12-00341.nxml-Table_2-Gene
Genes (11): ATOX1 SLC2A2 MUC2 FABP6 SOD1 IGF1 CAT IL6 IL4 IL2 VEGFA
